Paper: PMC3924703
Gene lists read by software from the paper's tables and supplementary files (Rummagene). Names were converted to human gene symbols, whatever the organism studied; row order is not kept.

Column: 1476-4598-13-27-S1.xls-Tabelle1-Gene_Name
Caption: The prolonged knockdown of MLL-AF9 in THP**1**  Additional file 1Differentially expressed probes in MLL-AF9 knockdown. Listed are all differentially expressed probes (p < 0.005) from gene expression arrays of MLL-AF9 depleted versus control THP1 cells on day 8 of experiments  Click here for file
Genes (319): ABCC6, ABLIM1, ACAA2, ACACA, ACOX2, ACOXL, ACTRT2, AHR, ALOX5, ALX3, ANAPC11, ANXA2, APBA1, APC2, AQP1, AQP3, AR, ARHGAP26, ARL4C, ATP1A2, ATP2B2, ATP5MC2, ATRAID, ATXN10, B2M, BFSP1, BHLHE22, C19orf38, C2, C2orf76, CALR, CBS, CCL2, CCR2, CD101, CD14, CD209, CD36, CD40, CD74, CEBPB, CFAP107, CGNL1, CIITA, CKAP4, CLCN4, CLEC12B, COL14A1, COMMD1, COPS9, CORO1A, COXFA4, CRADD, CRELD2, CTSG, CXCL8, CXCR3, CXCR4, DACH1, DEFA3, DEFA4, DENND5B, DEXI, DHFR, DLX1, DNAJC1, DOCK10, DPYSL3, DRD5, DSC2, DUSP1, DUX3, DYNLT4, DYRK1A, EDRF1, EEF1A1, EFCC1, EGR2, ELANE, EMB, EMP1, ENC1, ENTPD1, EPB41L4A, EVX1, FBLN1, FCER2, FCGR2A, FGL2, FGR, FOS, FOSB, FOXD1, FRS2, FSCN1, FUCA1, GABRG2, GAL, GCC2, GLT1D1, GNRH2, GOLGA6L1, GOLGA6L6, GPAT2, GPC5, GPNMB, GSN, GSTM3, GZMB, H1-4, HACD1, HAPLN2, HDDC2, HEG1, HHLA2, HIPK2, HK1, HLA-B, HLA-DMA, HLA-DMB, HLA-DPA1, HLA-DPB1, HLA-DQA1, HLA-DQA2, HLA-DQB1, HLA-DQB2, HLA-DRA, HLA-DRB1, HLA-DRB3, HLA-DRB4, HLA-DRB5, HLA-F, HMBOX1, HOXA11, HOXA7, HOXA9, HOXC4, HPD, HRC, HSCB, HSD11B1, ICAM5, IFI30, IFNAR2, IGSF6, IKZF2, IL10RA, IL12RB2, IL16, ILDR1, ITGAL, ITGAX, ITM2A, ITPRIPL2, KCNK13, KCNN1, KCNQ2, KCTD12, KIF26A, KLRG2, LAMB2, LASP1, LCK, LGALS2, LHX9, LILRB3, LPL, LPXN, LRP1, LRRC2, LRRC4, LRRCC1, LSP1, LURAP1L, MAFB, MAMSTR, MAP3K12, MAP4K1, MAPK15, MARCO, MEF2C, MERTK, MFAP4, MNDA, MOXD1, MSR1, MYBPC1, MYH10, MYO6, MYOZ1, NAIP, NAV1, NCF2, NCS1, NDOR1, NIN, NINJ2, NIPA1, NLRP12, NOL4L, NOTCH2, NPM2, NPTX1, NR1H3, OR1J4, OSGEPL1, OTOF, OTOG, OTULINL, OTX1, PACSIN1, PALM, PARP8, PBX3, PDCD5, PDCD6IP, PDE4DIP, PDK4, PHAX, PLXNA3, POLR1C, POT1, PPIB, PRDX4, PRKCE, PRKCH, PRKCQ, PRKD3, PRLR, PRSS12, PTAFR, PTCRA, RANBP2, RASL10A, RBMY1B, RFX5, RGS16, RGS5, RNF24, ROPN1L, ROR2, RPL34, RPL5, RPS26, RUBCNL, S100A12, S100A5, SARS2, SASH3, SAXO6, SEMA5A, SENP6, SERPINB10, SERPINB2, SERPINB8, SGK1, SGMS1, SH2D5, SHC2, SIKE1, SKIDA1, SLA, SLC16A12, SLC16A2, SLC35A2, SLC37A2, SLC38A12, SLC49A4, SLC8A1, SMPDL3A, SNRPC, SNRPE, SOCS2, SOCS3, SORL1, SOWAHB, SOX4, SP9, SPINT2, ST8SIA1, STRA8, SULF2, SULT1A2, SYCP1, SYCP2, SYNPO, SYNPO2, TAS1R3, TCEA3, TENT5A, TFDP3, TGFBR1, THEM4, TMCO2, TMEM179B, TMEM54, TMPRSS15, TNFRSF1A, TOMM34, TRIM40, TRIO, TRMT1L, TSHZ3, TSPAN14, TXLNB, UBL5, UGGT2, VASH1, VCAN, VDR, VWA1, WFDC1, WNK1, XBP1, ZDHHC22, ZFP36L2, ZNF302, ZNF521, ZNF99

Column: 1476-4598-13-27-S4.xls-Sheet_1-Gene_Name
Caption: 31 enriched gene ontology annotation terms with potential biological relevance (Figure 3, Additional file **4**)  Additional file 4Results of gene ontology analyses performed via DAVID software. Terms were regarded as significantly enriched if fold enrichment was ≥ 1.5 and p value ≤ 0.1. (Sheet 1) Significantly enriched annotation terms which were regarded as potentially relevant in this biological setting. Terms were identified via DAVID analysis of our gene expression profile after MLL-AF9 knockdown. Table includes the differentially expressed genes of each term. (Sheet 2) All significantly enriched functional gene ontology terms identified for our gene expression profile after MLL-AF9 knockdown. (Sheet 3) Significantly enriched functional gene ontology terms for direct MLL-AF9 targets identified in a mouse model by Bernt et al. [13]  Click here for file
Genes (164): ABLIM1, AHR, ALOX5, ALX3, ANXA2, AQP1, AQP3, AR, ATP1A2, ATP2B2, B2M, C2, CALR, CCL2, CCR2, CD14, CD209, CD36, CD40, CD74, CEBPB, CGNL1, CIITA, COL14A1, CORO1A, CRADD, CRELD2, CTSG, CXCL8, CXCR3, CXCR4, DACH1, DEFA3, DEFA4, DLX1, DNAJC1, DRD5, DSC2, DUSP1, DUX3, EGR2, ELANE, EMP1, ENTPD1, EVX1, FBLN1, FCER2, FGR, FOS, FOSB, FOXD1, FRS2, FSCN1, FUCA1, GAL, GPC5, GSN, GSTM3, HAPLN2, HEG1, HIPK2, HLA-B, HLA-DMA, HLA-DMB, HLA-DPA1, HLA-DPB1, HLA-DQA1, HLA-DQA2, HLA-DQB1, HLA-DRA, HLA-DRB1, HLA-DRB3, HLA-DRB5, HLA-F, HMBOX1, HOXA11, HOXA7, HOXA9, HOXC4, HRC, HSCB, ICAM5, IFI30, IFNAR2, IKZF2, IL10RA, IL12RB2, IL16, ITGAL, ITGAX, LAMB2, LASP1, LCK, LHX9, LILRB3, LPL, LRP1, LSP1, MAFB, MAPK15, MEF2C, MERTK, MFAP4, MNDA, MSR1, MYBPC1, MYH10, MYO6, MYOZ1, NAIP, NCF2, NCS1, NINJ2, NOTCH2, NPM2, NPTX1, NR1H3, OTOF, OTOG, OTX1, PACSIN1, PBX3, PDCD5, PLXNA3, POT1, PRKCE, PRKCH, PRKCQ, PRKD3, PRLR, PRSS12, PTAFR, PTCRA, RFX5, ROR2, S100A12, S100A5, SASH3, SEMA5A, SERPINB2, SGMS1, SLC8A1, SOCS2, SOCS3, SORL1, SOX4, SP9, SPINT2, STRA8, SULF2, SYNPO, SYNPO2, TCEA3, TFDP3, TGFBR1, TNFRSF1A, TRIO, TSHZ3, VCAN, VDR, VWA1, WFDC1, XBP1, ZFP36L2
